Source: Rummagene, which extracts columns of genes from supplementary tables. Genes are given as human symbols even where the study used another organism, and not in the table's order.

Genes (27): ATRX, BMP4, BMPR1A, BMPR1B, BMPR2, BRAF, CCND2, CDK4, CDKN2A, CTNNB1, EGFR, EPHA2, ERBB2, IDH1, KRAS, MET, MGMT, NF1, NRAS, PDGFRA, PIK3CA, PIK3R1, PTEN, RB1, TERT, TP53, WNT5A
Column: main.nxml--Unnamed_0; mmc1.xls-Table_S1-Unnamed_1
Caption: CRC-related mutated genes were KRAS, PIK3CA, TP53, EGFR, PDGFRA, MGMT, MET, ERBB2 and NF1 (**Table 2**)  Genetic alterations in CCSCs linesGeneATRXBMP4BMPR1ABMPR1BBMPR2BRAFCCND2CDK4CDKN2ACTNNB1EGFREPHA2ERBB2IDH1KRASMETMGMTNF1NRASPDGFRAPIK3CAPIK3R1PTENRB1TERTTP53WNT5A

Genes (14): BMPR1A, BMPR2, CCND2, EGFR, EPHA2, ERBB2, MET, MGMT, NF1, PIK3CA, PTEN, TERT, TP53, WNT5A
Column: mmc3.xlsx-Table_S3-Suppl_Table_3_Validation_of_genetic_alterations_in_CCSCs_cCCSCs_and_mCCSCs_primers_used_for_Sanger_sequences_and_functional_annotations_for_missense_mutations
Caption: (SoftGenetics, State College, PA, USA). For convenience, all primer sequences used are listed in **Suppl. Table 3**  Suppl. Table 3Validation of genetic alterations in CCSCs, cCCSCs and mCCSCs, primers used for Sanger sequences and functional annotations for missense mutations

Paper: PMC6603803
